Paper: PMC10181944
Gene lists read by software from the paper's tables and supplementary files (Rummagene). Names were converted to human gene symbols, whatever the organism studied; row order is not kept.

Column: mmc1.docx-8-Human_Gene
Caption: Supplementary material
Genes (17): ACTB B2M CCL2 CD274 CD86 CDH5 CXCL10 CXCL9 FASLG GAPDH HLA-A IRF1 PDCD1LG2 PECAM1 SELE TAP1 VCAM1

Column: mmc1.docx-12-Rat_Gene
Caption: Supplementary material
Genes (6): CD28 CD3E CD4 CD8A GAPDH TFRC
